Paper: PMC4641706
Source: Rummagene, which extracts columns of genes from supplementary tables. Genes are given as human symbols even where the study used another organism, and not in the table's order.

Column: pone.0142443.s009.xls-Melanoma_gene_signature-Unnamed_1
Caption: complete list of both gene sets along with its description is given in the **S2 File**  List of differentially expressed genes in different melanoma stages.(XLS)  Click here for additional data file
Genes (55): ARNT2, COL6A3, COLGALT2, DOCK10, MAGEA12, PDP1, TNFRSF21, AIM2, RHOBTB3, PMAIP1, MIA, C1QA, PLAT, MAGEA1, IL13RA2, MMP9, CCN2, CXCL10, SULF1, HAS2, COL6A2, SDC3, TGFBI, COL1A1, KYNU, SNX10, LCP2, IGFBP3, HLA-DRA, TNC, IL1B, TDO2, CCL20, PODXL, RNF19A, CXCL8, NNMT, TUBB2B, APBB1IP, PAPPA, COL15A1, GLIPR1, PRAME, GASK1B, PHLDA1, COL3A1, MEIS2, MOK, SERPINE1, GBP1, PRRX1, FOXD1, POSTN, IFI30, NREP

Column: pone.0142443.s009.xls-Melanoma_gene_signature-Unnamed_5
Caption: complete list of both gene sets along with its description is given in the **S2 File**  List of differentially expressed genes in different melanoma stages.(XLS)  Click here for additional data file
Genes (67): KRIT1, SPDL1, SLC20A1, ATAD2, ITGA4, C1GALT1, ASAP1, ETV5, ID3, SPP1, IL1RAP, SERPINA3, ODC1, PRKDC, ADAM19, CYTH3, HS3ST3A1, SERPINE2, UGCG, HMGA2, TMEM230, BCAP29, CCNL2, AGPS, PLEKHB1, UBE2M, INTS13, KDELR1, LRP6, APOC2, PLOD2, CDH2, AKIRIN1, PLAUR, IGFBP5, VEGFA, ESM1, EXOC5, LRP2, MSR1, EPHA3, GPR19, PIEZO2, RCN2, UBE2H, MKLN1, BUB1, ZWILCH, CCDC88A, BCAT1, RXRG, KIF14, AEN, UPP1, SLC16A4, SERPINH1, DCBLD2, SHOX2, WDR46, FGF2, GDF15, TRIM9, TYMS, SPRY4, CENPN, C1QB, HPS5

Column: pone.0142443.s011.xls-CM_cf-Crosstalk_frequency_of_each_gene_involved_in_signalling_processes_during_CM_stage
Caption: as compared to that in CM, presumably positively correlated to the disease complexity (see **S4 File**)  Signalling Pathway connectivity for predicted dysregulated pathways in metastatic stages.(XLS)  Click here for additional data file
Genes (437): PTPN11, PRKAA1, KPNA2, IL1RAP, PDCD4, ID2, VAV1, TNFRSF1B, WNT7B, IFT57, SMO, PIK3R2, RPS6KA4, EGLN2, LCP2, CCL8, WNT5B, PIN1, HOMER3, CCL2, COL4A2, DOCK2, CSNK2A1, XAF1, TIAM2, EPHA2, TAOK2, CUL5, SPARC, TP73, PTEN, TAGLN, ARHGDIB, PTPN2, CUL3, MAP4K1, EPN1, ITK, SPRY4, PTPRR, PDK1, HCK, ATP6V1A, PELI1, TNF, BRCA1, POLDIP3, CCR7, IFIT3, GNAQ, CD27, PFKFB2, PFKP, DDIT4, MAP2K5, HDAC6, PSMD4, TRAF1, RIN1, FLT4, FOXO4, IFIT1, TCIRG1, CBLB, ATP6V1C1, PSMD14, CCR4, CSF1, CCL20, CD4, IL13RA1, AAAS, TRAT1, EREG, DOCK4, LIF, DGKZ, CYBB, PLAU, PSMB3, ITGB2, FGF2, NRAS, TBK1, KAT2B, TNFSF14, FGFR1, OAS1, MMP9, CCL18, KLRK1, DNM2, FGF7, FZD7, CD247, CDKN2D, LAMB2, ATF1, BLNK, RXRG, TNFRSF11B, IL11, MAPK8IP2, NUP93, LAMTOR3, MAX, PSMA4, FGD2, EEF2, LRP1, ENO2, CDK2, ACKR3, MAP3K12, RSAD2, MET, PTAFR, ARAF, NUP37, SMAD7, VEGFA, LMO4, INPP5D, MKNK2, GNAI2, PPP2R2D, CD3E, RHOQ, CD3G, PSMD10, MED16, RB1CC1, PPP2R3C, MMP3, VCAM1, ITGA5, EXOC2, CHUK, EPOR, NCOA2, HSP90B1, TNRC6B, NCOR2, LIFR, CAB39, FASLG, TLR1, MAPKAPK2, ID3, PLK4, CDKN1A, FXYD2, SH2B1, GADD45B, IL12RB2, ITGA4, ARHGEF17, FZD9, IL6R, ITGB3, SRC, S100B, IFT122, PECAM1, WASF1, TLN1, SEH1L, BIRC3, NCF2, NRG2, MED13, TOLLIP, PIK3R4, HSP90AA1, TANK, SPP1, ICAM1, PLAUR, COL6A3, UBE2D1, CCND2, BMI1, PLCB2, GAB1, ATG13, TNFRSF25, HOMER2, PPP1CC, FGF6, PSMB9, CRKL, RIT1, PTPRC, BCL2, THBS1, TRIM62, LTB, CD8A, WDR19, IL24, SMAD4, CCND1, PPP2CA, CREBBP, RAE1, MAPK9, IL7R, KPNA4, AP2S1, ADAM10, EIF4E, LEFTY2, VEGFC, MAP2K3, RPS6KA5, HERC5, CXCL9, SKP2, F13A1, EIF4E2, KPNB1, NUP88, CACNA1D, STAT1, IFI30, IL21R, ELK1, CACNB1, PTPN7, SERPINE1, BCL3, ACTR3, TICAM1, TGFB1, DOK1, CCNB2, GNB2, CXCL10, RPS6KA3, GNB5, RPS6KB2, FYB1, STAT4, HMOX1, HLA-DRA, CLCF1, CXCL13, PML, COL9A3, NUP98, ECSIT, DNAL4, USP6NL, DHX9, SKIL, TYROBP, FGF18, CDK1, DLG1, RIF1, MAPK7, RHOC, LIMK1, IFT88, PRKACA, CACNA1C, MMP14, WASL, ITGB3BP, IL13RA2, CDC73, ELOB, RAF1, ICOS, THRA, CYFIP2, PTPN6, YES1, CCL5, PRKAR1A, TEK, GLI2, IL2RB, DGKQ, APH1A, JUNB, DUSP4, NGFR, CCN2, IL2RA, STIM1, ATP6V0C, CSF3, STK3, ITGB5, EDAR, IFNGR1, PSMA3, NUP133, CLIP1, YY1, PCGF1, MAGED1, PLAT, PRKACB, COL6A2, CKS1B, CXCR4, SIN3B, ARHGDIG, TNFRSF10D, STAM, TNFRSF21, PHKG2, CASP3, MED17, PRKCD, PCK2, LCK, ARNT, CXCL1, ULK1, BAX, DUSP10, ADAM12, ATP1B2, COL3A1, TRPC6, PPP2R5E, CXCL2, F2RL2, PARD6B, ITGAM, RAN, AP2M1, NUP107, DAPP1, IL1A, LTBR, TRIM3, SOCS6, FZD3, CCNE2, NCKAP1, SOCS3, TIMP1, PSME1, LAMB3, GYS1, IL1B, ERBIN, DUSP5, CCL19, SEL1L, CXCL8, PHLPP1, CARD8, NGF, BIRC2, IL10RA, NUP153, SMAD9, PPP2R1A, RHOB, AXL, MATK, GATA2, AGO4, NTRK2, HGF, RBBP7, CHEK1, NCK1, ITGB7, GBP1, MAPK11, CYCS, PKN2, INHBA, EPS15, TNC, TNFSF10, SPHK1, ENO1, HLA-DPB1, PPP2R5B, ULK2, PAK4, APC2, CCR1, PPM1B, COL1A1, PRF1, CDKN1B, SAP30, SH2B2, TNFRSF1A, IL6, XIAP, USP8, FURIN, CCNA2, ZAP70, KPNA3, TPR, BDNF, XPO1, IL2RG, NCAM1, SRF, CD3D, KLF2, CSF2RB, CCNB1, IRF3, SIRT1, FLOT2, ATF4, WAS, CACNB2, FZD2, STX4, UBE2E1, ITGA8, RRAS, PTPRU, HDAC2, APP, AGO3, TSC2, IFITM1, PSMC3, CREB3L1, LIPE, CYTH3, DNM1L, PSME2

Column: pone.0142443.s011.xls-LN_cf-Crosstalk_frequency_of_each_gene_involved_in_signalling_processes_during_LN_stage
Genes (607): CXCL12, NCOA1, CXCL8, IL15RA, MED12, XIAP, SIPA1, B2M, CCL19, VASP, VPS4A, LEPR, MAP3K4, PLEKHO2, TLR1, VCAM1, CTBP1, PPP2R5B, ITGA4, ITGAM, AP2A2, PRKAR1A, RASA2, MAP3K3, MYO9B, OSMR, KPNA3, ARHGDIB, HSP90AB1, OFD1, DAXX, RHOG, YES1, NUP133, MATK, XPO1, SYK, TNFRSF9, MKS1, PSENEN, RIF1, PLCD1, TNF, RTN4, KRAS, BMPR2, FURIN, TNFSF10, ARHGEF11, ELK1, VEGFB, MCL1, RPS6KA4, NUP155, TICAM1, PLCB2, AKT2, IRAK4, SH2B2, EIF2AK2, ARHGDIA, ATP6V1C1, SIGIRR, CD14, FCER1G, IKZF3, ATP6V0D1, ARPC2, PPP1CA, CD8B, PLK3, RALB, FLT3, FASLG, MAP4K2, PSMC3, ARHGEF18, CD247, FLOT1, ECSIT, SOS1, SOD2, COL4A4, CREB5, WNT2B, CXCL9, CASP3, STK4, PTK2B, DOCK2, NUP88, PSMA2, CASP9, LYN, CARD9, TNFSF13, MAP3K2, UBE2D3, STXBP3, GBP1, STAM2, WDR19, STAP1, COL4A1, MLST8, KPNA4, MALT1, COL6A2, LIMK1, FYB1, RASGRP3, IFI30, SELP, PSMB9, ARRB1, COL3A1, RIPK2, ATG12, GAB2, SMPD2, CXCL13, FCGR2A, S1PR1, PPM1A, ZAP70, STAT3, MAPK9, CYFIP2, DNM1L, CCL5, NUP93, ADCY7, ARAP1, STAM, DGKD, LAMB1, WAS, PTPN6, TRIM38, MMP14, LIPE, ATP6V0B, PSMB10, CXCR6, ITK, NCOA2, RASGRP1, GNAI3, OS9, IL10RA, CCR6, FLNC, PSMC5, IFT88, DIAPH3, CDK2, PHKB, AKAP1, PSTPIP1, CACNA2D2, ARPC5, TNFRSF10C, CIITA, ITGA1, PSMB8, HSP90AA1, ADAP1, TRIM21, SPP1, BCL2L1, CCL20, SLA, XAF1, TRIM3, IL2RG, CCL8, PLD2, MECOM, TNFSF9, ROCK2, HOMER3, USP8, RUVBL1, TLR5, TIMP1, HLA-DRB4, PSME1, TNFSF12, EIF4A2, FADD, PTAFR, MAPKAPK2, PAK1, CXCL10, UBE2L6, ITPR2, ITGB2, SPRED2, TRADD, TCL1A, PARD6A, IFT57, STK3, CUL5, IFT140, ACVR2B, HSPA8, EIF4G2, TYROBP, FZD3, ATM, RNF41, IL12RB1, ARPC4, SMO, IRF8, PSME2, ACVR1, NLRP3, NUMB, ACTR3, ITGA10, RGS1, ARHGEF3, FGR, NCF4, PSME4, TBC1D4, MAPK8IP2, PSMD13, RPS6KA1, TNC, KLRD1, PTEN, F2R, NCOA3, CCL22, PDCD4, CCNE2, IRF7, FZD5, SPRY4, AAAS, TP53, SPI1, ARHGEF6, PTPN7, LAMC1, SOCS5, PSMC2, NCK2, ISG20, CD80, NUP160, WASL, RASGRP2, PELI1, NUP50, IRF1, CHUK, HDAC2, STUB1, TNRC6B, HOMER1, ADCY2, IL4R, FGF13, LAMTOR3, PSMD12, RRAGB, SKP1, DLX5, HCK, RELA, SPOP, ATF1, PECAM1, NUP43, AP2M1, SOCS3, JAK1, IL13RA2, PSMC4, LAMA4, HLA-DRB1, ARHGEF17, GRK6, CASP1, PPP3R1, RANBP2, TANK, YWHAB, PPP3CA, PLCG1, DVL2, CYBB, COL6A3, MAP2K4, CYTH1, VEGFA, ITGB3BP, PTPN11, PTK2, RAC2, LCP2, FGD1, NOTCH4, IQGAP1, LPAR6, SDC2, PPP2R1A, DOCK1, FXYD2, GNAI2, CSF1R, DVL3, GNA11, PIP5K1C, TGFB3, TNFSF14, IL18RAP, MAPK11, ATF2, CFL1, CISH, PPP1CB, VAV1, NUP42, MAP4K1, CREB3L2, NRP1, TBK1, CDH2, CD3D, ELK4, GNA15, NET1, G6PC3, TPR, UBE2E1, MYD88, PSMD1, PSEN2, ARF5, GNB2, EPOR, PLAUR, IL18R1, PIAS3, CD27, MAP2K7, CDK4, CALM1, FUZ, HLA-DPB1, PIM1, RASA1, ITSN1, SEL1L, MMP9, GYS1, GZMB, CD8A, CD86, CSF3R, STK11, MED13L, TGFBR1, SERPINE1, TLR7, MAP3K11, NF1, CCR1, TNFRSF17, PTPN2, BIRC3, CCND2, CXCR5, PIK3C3, ITGB7, H4C3, AKT1, EPN1, COL1A1, ARHGEF12, MAP2K3, ATP6V1D, DAAM1, YAP1, EVL, NRAS, CAB39L, PCK2, PRKAB1, IRAK1, TNFRSF21, MAPK7, RIN1, PPP1CC, TRAF2, DUSP8, UBE2N, HIF1A, CAB39, PIAS1, EEF2, ARHGAP4, APH1A, HLA-DPA1, PRMT1, FAS, CYBA, OAS2, CD40LG, TNFRSF1B, PTPRE, PSMA1, KPNA5, PPP3CB, PAK4, PSMD10, ID3, EIF4EBP1, PEBP1, HDAC3, PPP2R3C, MAP3K12, ICOS, NUP153, PIK3R2, HLA-F, IFNG, USP6NL, PKN1, BST2, TGFBR2, FGF18, IFNAR1, TAGLN, HLA-E, EPS15, STIM1, CLTC, ATG13, RAP1B, PHKG2, NHERF1, IL2RA, CHN2, IFNGR1, TSC2, SKP2, KIDINS220, BTK, NCK1, MEF2A, RXRG, LTB, PIK3R1, PFN1, SMAD5, ATP6V1A, IFIT2, CCL2, DOK2, PSMA3, MED4, KPNB1, PRF1, TRIP10, STK39, CDK1, PSMD14, GBP2, ATF6B, IL2RB, SERPING1, NFKB2, PLK4, VPS4B, JAK2, ZFHX3, UBA7, CASP7, GNAQ, MAP4K4, CD3E, ADAM10, CREB1, LRP1, SOCS1, NUP210, CCL21, MAP3K7, TAB1, HLA-DRA, PPP2R5D, IL7R, CTLA4, NR3C1, GNA13, EP300, CDK6, CSK, MAPK13, FLT3LG, CFLAR, CALM2, PPP2R5E, PRKCH, PSMD2, CD19, DHX9, IL1RAP, RHOQ, YY1, CARD8, IL21R, RPS6KA3, MAP3K6, STAT2, MEF2C, IFNGR2, DGKI, IFNAR2, TSC1, PPM1B, CSNK1A1, SP100, NOD2, TRIM68, KLF2, BAD, CXCR3, GLI1, PRKAA1, NLK, ETS1, DGKA, ALDOA, DNAL4, TLR8, CD40, RB1CC1, CXCR4, ARIH1, PSMB3, SIRT1, ARPC1B, PTPRC, PLK1, HSP90B1, EIF4G3, PLAT, TNIP2, TRAT1, WIPF1, CCR7, IRF3, ITGAL, TCF3, BLK, SMAD4, APP, IL1B, IL18, PSMA4, FOXO4, KAT5, TRAF5, ITCH, ARRB2, HRAS, PLCB1, FGD2, PSMD9, PCGF1, PSMD7, PIDD1, DGKQ, STAT1, CDC37, ITGB1, PPP2CA, PIN1, FER, TRIM62, TAOK2, CREB3, LCK, PSMD6, TNFAIP3, PCGF2, WWP1, RELB, ARHGEF2, IKBKE, KIF3A, CD3G, CAP1, CYTH3, ABI1, MAP3K8, VCL, FGF2, DNM2, IL7
